Paper: PMC9968330
Source: Rummagene, which extracts columns of genes from supplementary tables. Genes are given as human symbols even where the study used another organism, and not in the table's order.

Column: 41467_2023_36826_MOESM14_ESM.xlsx-Fig_S1A-In_vitro_enzyme_activity_assay
Genes (11): CARM1, DOT1L, KMT5A, PRMT1, PRMT3, PRMT5, PRMT6, PRMT8, SETD7, SETDB1, SUV39H1

Column: 41467_2023_36826_MOESM14_ESM.xlsx-Fig_S1F-Concentration_pg_ml
Genes (11): IL10, IL13, IL17A, IL17F, IL2, IL22, IL4, IL5, IL6, IL9, TNF
